Source: Rummagene, which extracts columns of genes from supplementary tables. Genes are given as human symbols even where the study used another organism, and not in the table's order.

Genes (915): NEDD1 COPS4 DHX40 PYM1 CCN6 HBB CAPZB NNMT EHD2 PFDN5 NUDC HNRNPD UMPS HBS1L PPP1R13L SRPRA ACAA1 ZG16B LASP1 PRC1 BTF3 HDGF PCID2 UBR4 NONO TSNAX HUWE1 PPP1R3A DNPH1 ITPA ARL3 NR3C1 GPC1 LIMA1 MIA3 HMGB1 WNK1 NEDD8 BPNT1 MYPN MYH9 ARCN1 MZT1 TBCA TAF15 PGM3 GNL1 CSK SEPTIN7 SF3B4 L1CAM AZGP1 PLK1 LYPD3 AHCY COPS6 AP1B1 MYH14 MCM5 HINT1 CSRP1 AAR2 CKAP5 BST2 PAK2 BAG3 MOB1A ECPAS DAD1 RAB14 BAG2 CCN1 STAT1 CLINT1 PSMD5 UPF1 CDC42EP4 GALK1 KIF2C CHMP5 ELP3 LAMP1 ACOT7 HNRNPF CENPF IPO5 DAB2 TRAF2 STAT3 HSPA9 SFPQ HGH1 SRSF2 CCDC6 GPN1 PIGR XRCC6 VPS4B FYN POMP G3BP1 LPP FLOT1 HTRA1 TXNL1 SNX3 DSG2 BZW1 FLII ARF1 CDC42 RAB21 BET1 ALYREF TGM1 ECH1 WBP2 BTAF1 CBR3 APEX1 PPOX AP3M1 DTD1 PIR AP3B1 GGH IL18 BRAT1 RAB35 CAV1 DSG1 RAN CPNE8 STK26 VPS36 FLNB MYL6B GSK3B CALD1 UFM1 SAR1A SMC4 JPT1 ANXA11 PTMA UBE2M COPE CENPE DOCK5 MISP S100P VPS35 ZYX MCM7 EEF2 QDPR SPCS2 GSK3A PALLD KPRP SBSN XRN2 NUP93 VTA1 STT3A SNTB2 STRAP KIF15 ZW10 PPIA ISOC1 CSDE1 GLRX3 PKN2 HNRNPM SYK BLMH DNM2 SRP72 ACAT1 DDB1 NAMPT PDCD5 CARM1 LSM3 CD44 EIF3G PARVA PFDN1 STMN2 DCXR NUCKS1 WDR1 ILF2 SMC2 RRBP1 TMX1 FN1 EIF3J LSM2 DNM1L RAB18 HNRNPK DSC1 TWF1 GPHN TBCB DAG1 AGFG1 TPD52L2 LMAN1 TGM5 S100A6 PSMG4 SF3B2 CRIP1 ARPC3 FLNA P3H1 MYG1 TPD52 PRDX2 MYO1E PGP RBX1 GRB2 SMOC1 PLIN3 CD55 NACA PSME3 QSOX1 RBMX HNRNPL EEF1A1 UQCRC1 DDR2 GIGYF2 PSMD2 RPN1 CRIP2 MYO5C NHP2 SNX2 CTAG2 CPSF6 ICAM1 LSM12 PGK2 CRNN ILK MYOF PRPF19 LSM8 CDK4 AIFM1 PIP KIF3B NPTN RAB2A SLTM PUF60 CUL3 STX4 CCT6A PRMT1 ABCF2 NMT1 MBNL1 SND1 RAB8A PEBP1 TRAPPC14 SDHA CALU CBS SUPT5H PDIA3 SBDS NXN RAC1 ERP29 PAWR C12orf57 PPP1R12A BUB3 KPNB1 TIA1 GLMN RBM14 ERMP1 SNX1 CMBL LDHB RAB6A VDAC1 EIF3M BZW2 B3GALT4 TSN ERO1A MTPN SRP14 PHB1 TRIP6 PRDX3 LMNB2 MTRR GIPC1 STOM SNRPD3 ACLY DDX5 RGS10 GNAI3 ACACA SNX5 PLEC STAM VPS29 XPO1 PRKDC KIF11 CD276 UBE2O ANXA6 PSME1 KIF14 KTN1 COASY IGLL5 LRBA RAB6C RTN4 P4HB FUBP3 NUTF2 UCHL3 AIMP1 AGL CHD3 ATXN10 MAP2 CUL4B ACADM SYNC CLIC1 COPB1 TJP2 APEH NUP62 RRM1 EDIL3 CROCC ARPC2 DDX3X SF3A1 PCBP2 RAP1B GRHPR PSMD4 TRRAP APOB PAIP1 NR1D2 NUDT5 FABP5 SSBP1 MCTP2 STAG1 DBNL TPM4 TLN2 PNPT1 FKBP3 FHL2 TRIM28 PGM1 GSTK1 GSDMA EEF1D ABCE1 LARP1 NOLC1 PFDN6 DOCK7 TRIP10 BRK1 TRAP1 IST1 ECM1 ANK3 TKT BAG6 TPP2 RAB7A HNRNPC A2ML1 PODXL KYAT3 DUS3L PTPRF LMO7 APOC3 PFDN2 SYPL1 VAT1 CDSN G6PD EVPL SDC4 SKIC3 MYL1 PSMD8 LMNB1 MLKL HK2 CDC37 YKT6 EMD LMAN2 ABCD2 TNPO1 CUTA PSIP1 PEF1 PHB2 RGS11 CKAP4 CNPY2 MVP PPIB IDE MT-CYB TLN1 ELOB NECTIN2 APMAP ATP5PD DDX6 UBA1 CNDP2 CLIP1 PAFAH1B1 ESYT1 ATRX KIF4A HEBP1 MPZL1 SRP68 PRDX6 GGCT GSTO1 IL3RA MGST1 PTPRS TOP2B MET UBAP2 ATP6V0C DDI2 LXN ITSN1 XRCC5 SMU1 MCM3 RO60 UBE2N TRMT1 TFG COPA UCK2 RALB NELFB CTH IMPA1 PA2G4 AGPS HMGB2 PPP1CB BLM SAE1 MAP4 OTUB1 MICA PVR CSE1L RAB5C LMNA PSMD3 ATG3 COPS5 HADHA WDR77 MYDGF COPB2 TIAL1 NAA50 ETFA VASN NQO1 PRDX5 KHSRP TES ADRM1 ACTN4 TECR YIF1A DCTN1 AP2S1 EPPK1 CHMP3 KIFBP UFD1 FSCN1 ANXA1 PGAM1 BASP1 COPS8 SMAD2 RHOA FKBP4 ABI1 PSMG3 COG4 SMAP1 KPLCE ZPR1 GANAB BIN1 BCCIP NRDC ABCF3 COPZ1 BOLA2 CAP1 JCHAIN DPP9 TIMM13 PLIN4 PTGR1 CLIC4 POP1 CAND1 SF3B3 PKP3 POF1B DVL3 ANXA5 FDPS RHOC PGK1 ANXA4 CSPG4 DCD POLR1C TOMM34 AP2B1 FAF1 GNE PTMS TPT1 NSUN2 MTDH EDF1 TRAF3IP3 PTBP1 RAB1B MCM6 DFFA NXF1 CBX3 TPM3 NOMO3 DRG1 PSMD7 PDIA6 PKP1 SRSF3 DDX17 CDK2 ARPC4 GET4 CNN2 POLR2B SPEF2 PFDN4 EIF3K EIF3L ALDOC UAP1 CD2AP SSRP1 LIN7C RBBP4 ACAP1 NRBP1 KANK1 KLC2 MPDZ DRG2 USO1 ANLN PDCD4 BROX PCNP GLOD4 G3BP2 LDHA EIF3A C6orf58 LIMS1 ALDOA BIRC5 COPG1 LARP4 RBBP7 PRRC1 ASB6 KIF2A TPM2 CSN2 PSMG1 KIF5B NPM3 PSMF1 CD58 SEPTIN6 PTPA AP1G1 FEN1 FMR1 MIF GFPT1 DDOST CRK BCAP31 PLOD3 BLVRB IKBKG NME1 SCRIB RSU1 MATR3 MYH7 CDK5 PBK KYNU NOB1 RCN1 NSF PLOD2 SET CDV3 NASP PPME1 CUL4A OGT TMED2 TTC9C EIF3C TMOD3 DLD IPO7 VPS28 PRDX4 TRAF3IP2 PPM1B UTS2 LAMC1 PTPRK MAGOHB DPP3 TUFM ARF6 CD63 UGDH ARF4 FAS OXSR1 SRA1 XPOT PRDX1 MTAP SNRPD2 OLA1 EIF3B HCFC1 ENAH PPP5C EHD1 COMT CAVIN1 COQ4 AMY2B PHF3 CPNE3 SCFD1 MGST2 AHSA1 SPAG9 NPM1 AMPD2 TWF2 ACTN1 CRKL EGFR PDIA4 SLC30A1 UBXN1 FUBP1 EIF3H EIPR1 HYOU1 TNPO3 PSMD1 RPE PSMD9 TIPRL EIF2A TOMM40 VASP GMFB ARL1 CSTF2 ACBD5 UBE2I NUFIP2 DHX9 CSNK2B PSME2 HGS PSMG2 NOMO1 ACBD3 STIP1 CD109 FLOT2 LUZP1 HSPA5 SGTA EEF1B2 ELOC EIF3E UBE2K EEF1G DHX29 EHD4 ABCG2 PPM1G RAB13 RPAP3 SPTBN1 RBM4 ANXA2 TXNRD1 GMPPA TIGAR TRUB1 NSDHL THOP1 CLU EIF3I TXLNG OAT ASNS EMG1 EIF3D MCM4 TXLNA TOM1 VBP1 DDX1 CDHR5 UCHL5 ELP1 LAMP2 ELAVL1 MYL6 ADH5 ANXA7 ABCF1 PTGFRN LAMB1 RTCB APOM ERH ATR ARF5 SKP1 SPAG1 DIP2B GSDME NUCB1 SETX DUT RALA RRAGA PHGDH DPY30 SMR3B PRPS1 PRAME PDCL3 TACC2 OSBP RRAS2 CBR1 DHX15 NUBP2 MCAM ILF3 IPO4 UBA6 GRSF1 GCN1 PLP2 SNX6 MYH1 CAP2 CALR MYO1C TGM3 API5 DHCR7 LAMA5 AURKB PPID SARNP SPART APOD PAK1 MCMBP CAPG SLK PDXK MAT2B DDX21 EFHD2 SIPA1 DPH5 DVL2 IGSF8 KNSTRN RHOG EIF3F SYAP1 IPO9 CPNE1 ADK WDR44 CYCS GPRC5A UBA5 NEK7 PPP1CA TFRC MCM2 IMPA2 CPSF7 ARL2 VDAC2 SUMO2 PDCD6 RPL14 RAB1A PARK7 STMN1 PCNA CD9 TTC1 PPP2R1A ACTG1 PSMD6 DDAH1 H2AX HSPB1 COTL1 HNRNPU SRRM2 NPLOC4 FUS SORBS3 NAA15 ANXA3 CEP55 VAMP8 PCBP1 RAP1GDS1 SHOC2 SENP5 COX5A RAB10 UEVLD PGM2 MT-CO2 NTMT1 DDX20 PABPC1 PABPN1 NME2 MRI1 SEPTIN9 VPS4A ISG15 STUB1 TIMM44 PABPC4 PELO CDK1 KIF23 AIMP2 HPRT1 IGBP1 DCTN2
Column: 41467_2020_15205_MOESM4_ESM.xlsx-TAB1-The_Flemmingsome-Unnamed_1
Caption: We next performed proteomic and statistical analysis to (**1**)  Supplementary Data 1

Genes (109): PSMD5 MYH1 LASP1 AP2B1 PGM3 CENPE TFG MATR3 SF3A1 TWF1 FLOT1 LMO7 ASNS ABCE1 TNPO3 AMY2B NASP LXN UBE2K APOD UGDH PRDX6 DIP2B ANXA6 EIF3M NACA BIRC5 CKAP5 VPS4B ADH5 PPP5C EIF3F DBNL A2ML1 VPS4A STRAP BIN1 ANXA7 ABCF3 PTPRK GIPC1 MPDZ OXSR1 ASB6 GLRX3 DPP3 IL3RA MYG1 TRIP10 IDE ATXN10 RAB5C TPM4 TAF15 VPS35 COPS4 APEH RPAP3 UBE2M DCTN2 NSUN2 STOM WDR1 SMOC1 RBBP7 DRG1 GFPT1 EPPK1 NEDD8 LARP1 NUDC EDIL3 ACOT7 DDX1 XRCC6 PAIP1 GPRC5A VPS29 PDIA6 AP1G1 IGSF8 ARCN1 SDC4 ANXA4 SRP72 RBBP4 LUZP1 CRIP1 FAF1 EIF2A IPO4 RBMX OLA1 ALYREF APOB PTPRS UAP1 CDC37 STAT3 UEVLD MYH7 H2AX ANXA11 MCM3 DDX20 NUP93 OTUB1 EHD1 COPB1
Column: 41467_2020_15205_MOESM4_ESM.xlsx-TAB4-MBR_Present-Unnamed_1
Caption: We next performed proteomic and statistical analysis to (**1**)  Supplementary Data 1

Genes (60): CDK4 DCTN1 ANXA5 ANXA7 CDC42 ENAH PLK1 NPM1 KIF11 CLIP1 ACTG1 SEPTIN6 KIF23 KIF5B ARL1 EHD1 AURKB NSF MYO1E FLOT1 ERH CAPZB RSU1 MYOF PLEC MAGOHB COPA DNM1L CKAP5 DCTN2 PPP1R3A CDK1 VPS35 ECPAS ARPC3 ANXA6 ARPC2 LMNB1 S100A6 TJP2 MYH9 LMNA CSNK2B KIF4A HSPA5 SLK BUB3 GIPC1 LIMS1 DNM2 COPB1 KIF2C TLN1 TPM4 CPNE1 ACTN4 FLNB CALR MYL6 RAB7A
Column: 41467_2020_15205_MOESM4_ESM.xlsx-TAB6-Skop_comparison-Unnamed_1
Caption: We next performed proteomic and statistical analysis to (**1**)  Supplementary Data 1

Paper: PMC7176721
